Gene lists read by software from the paper's tables and supplementary files (Rummagene). Names were converted to human gene symbols, whatever the organism studied; row order is not kept.

Genes (8): ARID4B, BHLHE40, JUN, LAP3, NFKB2, RELB, SOCS2, TNIP1
Column: ADVS-12-2412402-s001.docx-7-Gene

Paper: PMC12021103
